Gene lists read by software from the paper's tables and supplementary files (Rummagene). Names were converted to human gene symbols, whatever the organism studied; row order is not kept.

Genes (5): PALB2 CHEK2 ATM BRCA1 BRCA2
Column: oncoscience-05-0062.nxml--Unnamed_0
Caption: HR DNA repair gene mutations have been identified in both primary hormone-sensitive [**1**]  Overview of Prevalence (#patients/total patients) of Pathogenic Germline Mutations in Homologous Recombination DNA Repair Genes in Metastatic Prostate CancerGeneBRCA2ATMCHEK2BRCA1PALB2All 5 genes

Paper: PMC5978447
